Gene lists read by software from the paper's tables and supplementary files (Rummagene). Names were converted to human gene symbols, whatever the organism studied; row order is not kept.

Genes (9): PON1 SP1 PON3 TAPBP ACHE PON2 DNMT3B DNMT1 AHR
Column: KEPI_17_2091818.nxml--Gene
Caption: **Table 1**  Summary statistics of genes included in the analysis, beta distributions, and correlations between DNA methylation measured using EPIC and SeqCapOverallACHEAHRPON1PON2PON3DNMT1DNMT3BSP1TAPBPVTRNA2-1

Paper: PMC9665150
